Paper: PMC7560856
Source: Rummagene, which extracts columns of genes from supplementary tables. Genes are given as human symbols even where the study used another organism, and not in the table's order.

Column: 41598_2020_74374_MOESM3_ESM.xlsx-C-_T-hg38-BFP_Gene
Caption: Next, we performed whole RNA sequencing (RNA-seq) to evaluate off-target effects (Supplementary Data **S2**)  Supplementary file3
Genes (657): ABCA5, ABCA7, ACADVL, ACTMAP, ACTN4, ADAM22, ADAMTS17, ADAR, ADCY3, ADPGK, AGAP3, AHNAK, AKAP1, AKAP13, AKT2, ANKDD1A, ANKRA2, ANKRD10, ANKRD27, ANLN, ANXA5, AP1S1, AP5Z1, APPL2, AQR, AR, ARAP2, ARFGAP3, ARHGAP21, ARHGAP35, ARHGAP4, ARHGEF10L, ARHGEF28, ARID2, ARL10, ARL5A, ARNT2, ARSL, ASCC2, ASMTL, ATAD3B, ATP11A, ATP11B, ATP5F1D, AVL9, B3GAT3, B9D1, BACE2, BAZ1B, BAZ2B, BCAP29, BCAT2, BEND3, BEND4, BLTP3A, BMS1, BPHL, BRD2, BRD9, BROX, BRWD1, BTBD9, C11orf24, C1QTNF6, C2CD2, C6orf132, C9orf78, CA5B, CAMTA2, CAND2, CANX, CAPS, CARD8, CC2D1A, CCDC122, CCDC138, CCDC14, CCDC9, CCNE1, CD109, CDC16, CDC42EP1, CDCA5, CDK13, CECR2, CELF1, CELSR1, CEMIP2, CEP152, CEP170, CEP350, CEP72, CFAP44, CFLAR, CHCHD2, CIB2, CISD3, CLEC11A, CLIC4, CMBL, CMTR2, COBLL1, COL21A1, COL2A1, COL4A1, COL4A2, COLGALT1, COMT, COX19, COX7A2, CPNE7, CPSF6, CRACDL, CREBBP, CREBZF, CRTAP, CS, CTNNB1, CTNS, CTPS2, CTSZ, CWC15, CYP7B1, CYTH2, CZIB, DACH1, DDX55, DENND3, DENND4A, DENND5B, DGCR6L, DGKH, DHRSX, DHX34, DHX9, DLGAP5, DNAAF5, DNAH11, DNAJA3, DNAJC11, DOCK5, DPY19L1, DPYD, DTX3L, DUT, DYNLL2, DYNLT1, ECHS1, EDEM3, EFL1, EIF2B1, EIF2S3, EIF3A, EIF4EBP2, EIF4G1, ELAVL1, EMID1, ENC1, ENPP1, EP300, EPHA10, EPHA7, EPS15L1, EPS8L2, ETFA, EXOC7, EXOSC8, FAM117B, FAM171B, FAM185A, FAM221A, FAM81A, FANCB, FANCL, FASN, FAT3, FBLN1, FBXL20, FBXL4, FBXO32, FBXO46, FBXO7, FERMT1, FERRY3, FICD, FIZ1, FKRP, FLRT2, FMNL1, FOXD4, FOXK1, FOXO3, FOXRED2, FRA10AC1, GABRA5, GAS2L3, GBA2, GCAT, GDF7, GFPT1, GID8, GLTP, GMPS, GNA11, GNG11, GNG4, GOLGB1, GPATCH2L, GPC6, GPRC5C, GRB10, GRWD1, GTPBP1, H2AC6, H2AX, HAUS8, HDDC2, HEATR1, HHAT, HIPK2, HMG20B, HMGB1, HMGN4, HNRNPA3, HNRNPC, HOMER2, HOXA7, HP1BP3, HSPB1, HUS1, HUWE1, IARS1, IFIH1, IGF2R, IL18R1, IMPDH1, INCA1, ING3, IPO13, IPO7, IQCE, IQGAP2, IRF2BP1, IRF7, IRS2, ISG15, ISG20L2, ITGA3, ITPR2, ITPR3, JAK1, JOSD1, KANK1, KATNBL1, KBTBD11, KBTBD6, KDELR1, KIAA0753, KIF13A, KIF14, KIF16B, KIF1C, KLF12, KLHDC10, KLHDC2, KLHL26, KLHL36, KLHL42, KLHL8, KMT2B, KPNB1, KRI1, KSR1, LAMA3, LAMP3, LARS1, LBR, LDHA, LGALS3BP, LGALS8, LHFPL2, LONP1, LONRF2, LPCAT2, LRP3, LRP8, LRSAM1, LSM5, LSS, LTBP1, LTBP4, LUC7L2, LYN, MAFK, MAN1A1, MAN2A2, MANSC1, MAPK1, MAPK11, MAPK12, MAPK4, MAPK8IP2, MARCHF7, MARVELD2, MBD3, MBOAT7, MBP, MCOLN1, MCUR1, MDGA1, MECOM, MED21, MED29, MED31, METTL2B, MFGE8, MFHAS1, MGAT4A, MGAT5, MIDN, MIER2, MINDY1, MLF2, MPV17L2, MRE11, MRPL42, MRPL51, MRS2, MT-ND5, MTERF1, MTF1, MTG2, MTHFSD, MTURN, MVD, MXD1, MYDGF, MYH3, MYO1B, MYO5C, NACC2, NAGA, NAPEPLD, NBEAL2, NBN, NBPF1, NBPF12, NCAPH2, NCLN, NDE1, NDUFA10, NDUFV1, NFIB, NICOL1, NIPAL1, NOL9, NSUN4, NT5DC3, NTN4, NUDT1, NUDT21, NUFIP2, NUP93, NUS1, OCLN, OFD1, OGT, OSBPL6, OTULIN, PACSIN2, PAFAH1B2, PALM, PAPLN, PARD3B, PARP14, PARP8, PCDH7, PCM1, PCMTD1, PCSK1N, PDE10A, PDE4DIP, PDPR, PDS5B, PEAK1, PELP1, PFDN5, PHF10, PHF21A, PHGDH, PHKG2, PHLPP1, PHYKPL, PIAS4, PIK3AP1, PITX1, PKNOX1, PLCL2, PLCXD1, PLEKHA7, PLEKHF2, PM20D2, PMAIP1, PML, PMS2, PNISR, PODXL, POLG2, POLR2A, POLR2E, POM121C, POMZP3, PPARD, PPFIA1, PPIA, PPIL1, PPM1F, PPM1G, PPP1R12C, PPP2R3B, PPP6R1, PPP6R2, PRDM6, PRRG4, PSMA8, PSMB7, PTPRK, PTRH2, PUDP, PUF60, RAB11B, RAB36, RABGAP1L, RADIL, RANGAP1, RBM19, RBMS2, RBSN, RCC2, RECQL4, REEP3, REV3L, RHBDD3, RING1, RNF115, RNF144A, ROBO2, RPL27A, RPL7L1, RPLP0, RPS18, RPS19, RPS9, RRAGA, RRAGD, RREB1, RRP36, RSL1D1, RSRC2, RTL6, RTN4, RYR2, SACK1H, SACS, SAMD10, SAMD11, SAMD5, SBNO1, SDHA, SEC14L1, SEC63, SELENOO, SEMA3C, SEPTIN7, SERPINB6, SERTAD4, SETX, SFPQ, SFT2D1, SGPP2, SHC2, SIM2, SIN3B, SIRT5, SKAP2, SKI, SKIL, SLC12A2, SLC16A10, SLC29A4, SLC35E2B, SLC35F2, SLC46A3, SLC4A7, SLC9D1, SMARCB1, SMG1, SMG6, SMS, SNAPC5, SNRNP200, SNRPA1, SNX19, SOAT1, SORL1, SOWAHC, SOX4, SPAG9, SPATA33, SPG7, SPPL3, SPSB1, SQLE, SREBF2, SREK1IP1, SRRM2, SRRT, SRSF11, SSC4D, STEAP2, STEEP1, STK17A, STOX1, STOX2, STRN4, STX7, SUGP2, SUN1, SUPT3H, SYT9, TADA2A, TAF15, TAF2, TAF8, TAGLN, TAOK1, TAOK3, TAX1BP1, TBC1D22A, TCF3, TEAD3, TENM3, TENT4A, TEX15, TFAM, TFCP2L1, TFDP1, TFEB, TGFBRAP1, TGOLN2, TKT, TLK2, TM9SF3, TMBIM6, TMED2, TMEM106B, TMEM107, TMEM160, TMEM168, TMEM268, TMEM41A, TMPO, TMTC1, TMX3, TNK1, TNPO3, TNRC6A, TOB2, TP73, TPBG, TPT1, TPTEP2-CSNK1E, TRA2B, TRABD, TRIB1, TRIM56, TRIP6, TSPOAP1, TSR1, TTLL12, TTLL4, TXLNA, TXLNG, TXNDC16, TXNL4A, U2AF2, UBE2G2, UBE2I, UBE2M, UBE2N, UBE2S, UBE4A, UBR3, UBTF, UBXN11, UHMK1, UHRF1, ULK1, UMPS, UQCRB, USF2, USP45, USP9X, UTP20, UTP25, VCPIP1, VIPR1, VPS41, VPS52, WDR4, WIPF3, WNT5B, WSCD1, YIPF2, YJU2B, YY1, ZBED4, ZBTB21, ZBTB26, ZBTB44, ZFP64, ZFR, ZFTRAF1, ZNF112, ZNF121, ZNF132, ZNF155, ZNF224, ZNF236, ZNF264, ZNF276, ZNF28, ZNF322, ZNF331, ZNF333, ZNF385B, ZNF432, ZNF444, ZNF470, ZNF518B, ZNF582, ZNF584, ZNF586, ZNF598, ZNF606, ZNF614, ZNF618, ZNF708, ZNF724, ZNF765, ZNF813, ZNF814, ZNF83, ZNF865, ZNF875, ZNF91, ZXDC

Column: 41598_2020_74374_MOESM4_ESM.xlsx-C-_T-hg38-BFP_Gene
Caption: we performed whole RNA sequencing (RNA-seq) to evaluate off-target effects (Supplementary Data S2 and **S3**)  Supplementary file4
Genes (280): ABCF2, ABHD17A, ACVR2B, ADAM19, ADSS1, AEBP2, AFG3L2, AHRR, AKAP1, ALG2, AMPH, ANO10, APC2, ARK2C, ARK2N, ASPSCR1, ATF7IP, ATG4B, ATP11C, ATP1B2, ATP1B3, ATP5F1B, B4GALNT4, BCL7A, BHLHE40, BIRC5, BNIP3, BRSK2, CAPNS1, CAPZA1, CBFA2T2, CBX4, CCDC124, CDC42EP1, CDK11B, CHAF1B, CHDH, CHEK1, CHRD, CHTF18, CISD1, CLNS1A, COL27A1, COLEC12, COPB2, COX7B, CPOX, CRAT, CSDE1, CTSF, DDR2, DDX11, DDX24, DENND5A, DENR, DESI1, DHRS11, DHX32, DICER1, DIS3, DLGAP5, DMBX1, DNAJA2, DNM3, DSC3, DTNA, DUSP7, DZIP3, EGFR, EIF1AD, EIF1B, ELP2, ERH, EXOC7, EXTL3, FASN, FBXO27, FDFT1, FLNA, FOS, FRMD1, FRS3, FYCO1, GAREM1, GART, GBA2, GBE1, GLUD1, GNB2, GOLGB1, GOLPH3, GPX3, H3-3B, HAP1, HDGF, HEMK1, HES4, HLA-A, HLA-F, HMGN5, HNRNPH1, HOXB7, HSD17B14, IDI1, IFT140, IGHMBP2, IRF2BPL, KDELR1, KHSRP, KIF17, KLF10, KLHDC8B, KMT2B, KNDC1, LAMA3, LAMC3, LHX8, LONP1, LOXL3, LPAR3, LPCAT1, LRPAP1, LRRIQ3, MAP3K9, MAPK15, MED16, METTL22, MFHAS1, MGAT5B, MID1, MKRN2, MMP11, MNT, MRAP2, MRPL23, MRPL50, MRTFA, MT-CYB, MTCH1, MTMR6, MTURN, NARS1, NBAS, NBEAL2, NBR1, NDUFB1, NDUFS3, NEFM, NISCH, NKAP, NOTCH3, NT5DC3, NUP210, NXPE3, ODF2L, ONECUT2, OSBPL8, OTUB2, OXNAD1, P3H3, PAN3, PAQR6, PCED1A, PCNP, PDCD6IP, PDE12, PDIA4, PELP1, PFKL, PIGN, PIGQ, PLCXD1, PLEKHA7, POLE, PPA2, PPARG, PPFIA4, PPP1R3G, PPP2R2D, PPP4R2, PPP6C, PPT1, PRKAR2A, PRPF40A, PRPS1, PSEN2, PSMA8, PSMB1, PSMC3, PSMF1, PSMG4, PTGR3, PUM1, PUM3, QRICH1, R3HDM4, RALBP1, RANGAP1, RBM10, RBM28, RELCH, RIMS3, RIOX2, RNF123, ROCK1, RPL3, RPL36AL, RPL38, RPL39L, RPL41, RPS3, RPS6KA2, RPSA, RRBP1, RTL6, SCAP, SDCBP2, SERHL2, SERP1, SET, SF1, SF3B5, SHANK3, SIM1, SIN3A, SKA3, SLC25A39, SLC2A11, SLC60A2, SLMAP, SMN1, SNRPD1, SNX3, SORBS3, SOX4, SRSF5, ST13, STEAP3, SULF2, TBC1D7, TBCD, TCEA2, TCFL5, TEF, TLE5, TLNRD1, TMEM143, TMEM191B, TMEM192, TNFRSF10B, TOMM40, TONSL, TRAK1, TRIM28, TRIM45, TRPC4, TRPC4AP, TTLL1, TUBB6, TUBGCP6, TXNIP, USF2, USP5, VAPA, VPS37A, WASHC1, WRN, XIAP, XKR5, YIF1A, YWHAZ, ZBTB46, ZFP36L1, ZNF24, ZNF33B, ZNF445, ZNF629, ZNF697, ZNF717, ZNF76

Column: 41598_2020_74374_MOESM2_ESM.xlsx-Sheet1-Unnamed_1
Caption: NCBI disease mutation database ClinVar revealed 762 registered cases of T-to-C mutations (Supplementary Data **S1**)  Supplementary file2
Genes (89): ABCA4, ABCB4, AIRE, ALMS1, ANO10, APC, ATM, BAP1, BRCA1, BRCA2, CACNA1C, CBL, CBS, CHEK2, CLN5, CNTNAP2, COL11A2, COL4A4, DARS2, DBH, DCLRE1C, DGAT1, DNAH11, DSG2, DSP, DYSF, EDA, ELN, ELP1, EPM2A, FBN1, FBN2, GJB2, GLE1, KCNH2, KCNJ10, KCNQ3, LAMA2, LDB3, LDLR, LMNA, MEFV, MFSD8, MSH2, MYBPC3, MYH11, MYH7, MYL2, MYO7A, NDUFAF1, NEBL, NLRC4, NUBPL, ORC6, OTOGL, PAFAH1B1, PKP2, PMS2, PPT1, PRICKLE1, PRKAG2, PTPN11, RAD51C, RAF1, RAG2, RARS1, RET, RIT1, RYR2, SBDS, SCARB2, SCN1A, SCN2A, SCN5A, SGSH, SLC25A13, SLC26A2, SLC2A1, SRPX2, SYN1, TBC1D24, TGFBR1, TGM1, TMEM43, TNNT2, TP53, TSC2, TTN, ZEB2
